Paper: PMC10710707
Gene lists read by software from the paper's tables and supplementary files (Rummagene). Names were converted to human gene symbols, whatever the organism studied; row order is not kept.

Column: 40001_2023_Article_1541.nxml--Gene
Caption: SMCs in different groups (20% FBS, 20% PRP) were plated in 6-well plates at **1**  Real-time PCR primers and product sizesGSK3BAntisenseCTNNB1MMP2MMP9GAPDH
Genes (5): MMP2, GAPDH, MMP9, GSK3B, CTNNB1
